Source: Rummagene, which extracts columns of genes from supplementary tables. Genes are given as human symbols even where the study used another organism, and not in the table's order.

Genes (9): WDFY3, PHF8, ANKRD46, TGS1, HDAC8, ASPM, LRTOMT, MSL2, MYO10
Column: fsurg-09-1000464.nxml--Unnamed_0
Caption: of ANKRD46 were significantly increased in the femurs of the OVX + EX rats (**Table 5**)  Expression information of key proteins HDAC8, LRTOMT, TGS1 and ANKRD46Protein symbolsHDAC8LRTOMTTGS1ANKRD46

Paper: PMC9852312
